Paper: PMC6550413
Gene lists read by software from the paper's tables and supplementary files (Rummagene). Names were converted to human gene symbols, whatever the organism studied; row order is not kept.

Column: pcbi.1006802.s006.xlsx-pos_target-ACSL3
Caption: < 0.001. The solutions with p-value < 0.001 (with 1000 permutations) are reported in **S3 Table**  Solutions found by UNCOVER on the Achilles dataset.The table reports the solutions associated to negative values of the target and the solutions associated to positive values of the target. In both cases only solutions with the lowest p-value are reported. For each target we report the objective function value for the optimal solution, the set of alterations of cardinality 3 and the p-value computed by permutation test using 1000 permutations.(XLSX)  Click here for additional data file
Genes (57): ADCYAP1R1, TLR4, RWDD2A, FGG, ANKEF1, SERPINA12, DEPP1, NFAT5, ACTR6, FAT2, MGP, EFHB, MGAT4C, FFAR2, TNIP1, DGKG, MAP3K1, SULT1A4, EIF4E, SULT1A3, SLC39A10, FGD1, RNF183, CNDP2, HNRNPH3, PLS3, VHLL, RCN2, PDE12, RAB31, DDX4, ELOC, ZNF439, MIF, TXNDC5, OR4D11, WSB2, PGLS, TRIM13, ANAPC2, PPP2R2D, PTBP3, SRGAP3, CCT5, CD47, PAWR, MDM4, OR4K17, CD302, QDPR, NMBR, GK, CSE1L, MST1R, SLC31A1, VAMP7, PRDM5

Column: pcbi.1006802.s006.xlsx-pos_summary-target
Genes (58): CNDP2, MIF, CCT5, PPP2R2D, ACSL3, GK, PGLS, ANKEF1, SLC39A10, NMBR, ACTR6, ELOC, OR4K17, RWDD2A, EIF4E, TLR4, EFHB, ANAPC2, SLC31A1, FAT2, PDE12, MDM4, HNRNPH3, WSB2, TXNDC5, TNIP1, FGD1, OR4D11, VAMP7, RNF183, NFAT5, MST1R, SULT1A3, PTBP3, CD47, SULT1A4, CD302, VHLL, PRDM5, RCN2, SRGAP3, PLS3, CSE1L, QDPR, TRIM13, DEPP1, RAB31, SERPINA12, MAP3K1, FFAR2, FGG, DGKG, MGAT4C, DDX4, ADCYAP1R1, ZNF439, MGP, PAWR

Column: pcbi.1006802.s006.xlsx-neg_summary-target
Genes (100): SNRPB2, RPS27A, EIF2B5, MEST, SF3B3, COPS2, RNF40, CAND1, PRPF31, POLR1F, POLR2E, TOMM40, APLP1, DHX15, EIF3I, HAUS1, RPL31, POLR2C, PI4KA, OC90, PDXK, SRRM1, TRIM26, PIK3CA, RBMX, SNRPF, EIF2B3, OSR2, BRF2, KRR1, THAP12, SF3A2, ZNF433, ARHGEF3, POLR2D, SFPQ, COPZ1, RBM47, BUB1B, CIAO1, EIF3F, PSMD12, DDB1, LSM3, APOBEC3G, PRKACG, BRAF, VARS1, PRPF8, C1QA, RFX2, MYCBP2, SOD1, MAPK4, SNW1, KRAS, EFTUD2, HGS, NUDT1, ADRA1B, GTF2F1, ABCB7, HBG1, TUBGCP3, COG2, FUT6, POLR2F, SF3B1, ADSL, RPS3, BCLAF1, LIG4, SNU13, LGI1, PLRG1, TXNL4A, IFT27, POLR2A, POLD1, UGGT1, SF3A3, PSMD13, TSG101, OTUD7A, OXSM, RUFY1, SRP9, RAB19, ALDH9A1, NCBP2, AP3M1, H1-7, RPS12, TCOF1, RANBP2, SLC25A20, RPAP1, ESPL1, USPL1, EIF2B4
